Gene lists read by software from the paper's tables and supplementary files (Rummagene). Names were converted to human gene symbols, whatever the organism studied; row order is not kept.

Genes (22): AURKA, AURKB, BMPR1A, BUB1, CDK1, CDK6, CHEK1, EIF2AK3, MARK2, MARK3, MASTL, MELK, PKMYT1, PKN1, PLK1, RIOK2, RPS6KA4, SIK1, SRPK1, STK10, STK32B, WEE1
Column: mmc1.docx-0-Gene_Symbol
Caption: Supporting Figures S1–S7 and Table S1

Paper: PMC10716579
